Source: Rummagene, which extracts columns of genes from supplementary tables. Genes are given as human symbols even where the study used another organism, and not in the table's order.

Genes (20): ABO, CCDC170, COBLL1, CWC27, DNM3, FN1, FSHB, GDAP1, GREB1, HNF1B, ID4, IL1A, KDR, MLLT10, PAX8, PLEKHM1, SKAP1, STN1, SYNE1, VEZT
Column: main.nxml--Nearest_gene_or_gene_with_functional_evidence
Caption: association with both traits if they had (1) a log10 approximate Bayes factor (ABF) >**4**  Lead SNPs in genomic loci that demonstrated shared associations with an EOC histotype and endometriosis from the RE2C meta-analysesLINC00339GREB1IL1AKDRCWC27CCDC170SYNE1AK057379GDAP1LINC01239VEZTHNF1BSKAP1DNM3CDKN2B-AS1FSHBCOBLL1FN1ID4ABOMLLT10PLEKHM1AX721193LOC105376850OBFC1LINC01812PAX8BPESC1

Paper: PMC9040176
